Paper: PMC7982650 (part 26 of 45)
Source: Rummagene, which extracts columns of genes from supplementary tables. Genes are given as human symbols even where the study used another organism, and not in the table's order.

Column: Data_Sheet_2.xlsx-Table_S7-Unnamed_1
Caption: (Ishigaki et al., 2020). The details of the two GWAS data are provided in **Supplementary Table 1**  Click here for additional data file
Genes (2014): A2M, AAK1, ABCB4, ABCC3, ABCC4, ABCC6, ABHD12, ABHD15, ABHD3, ABI1, ABI3, ABL2, ABR, ACAP1, ACAP2, ACP3, ACSF2, ACSF3, ACSL1, ACSM5, ACTA2, ACTB, ACTR2, ACTR3, ACVR2A, ACY3, ADA2, ADAM10, ADAM17, ADAM28, ADAM9, ADAMTS10, ADAMTS15, ADAMTSL2, ADAP2, ADCY7, ADGRD1, ADGRE1, ADGRE2, ADGRG1, ADGRG5, ADGRG6, ADK, ADORA3, ADPGK, ADPRH, ADRA2C, ADRB2, AFF1, AFG2A, AFTPH, AGO4, AGPAT2, AGPAT3, AHNAK, AIDA, AIF1, AKAP10, AKAP13, AKNA, AKR1A1, AKR1B1, ALDH1A2, ALOX15B, ALOX5, ALOX5AP, ALPK1, ALPK3, AMPD3, ANGEL2, ANKMY1, ANKRD10, ANKRD11, ANKRD13D, ANKRD17, ANKRD22, ANKRD44, ANKS1A, ANO6, ANP32A, ANXA11, ANXA2, ANXA5, AOAH, AP1B1, AP3B1, APAF1, APBB1IP, APMAP, APOBEC3F, APOBEC3G, APOBR, APOC1, APOE, APOL6, APPL2, AQP9, ARAP1, ARFGEF1, ARFIP1, ARHGAP12, ARHGAP15, ARHGAP18, ARHGAP22, ARHGAP24, ARHGAP25, ARHGAP26, ARHGAP27, ARHGAP30, ARHGAP31, ARHGAP45, ARHGAP9, ARHGDIB, ARHGEF1, ARHGEF10L, ARHGEF40, ARID1A, ARID1B, ARID2, ARID3A, ARID5A, ARIH1, ARL11, ARL15, ARL5A, ARMH3, ARPC1B, ARPC2, ARPC3, ARRB1, ARRB2, ARRDC1, ARRDC5, ARSB, ASAH1, ASCC3, ASCL2, ASGR2, ASH1L, ASXL2, ATAD2B, ATF5, ATF6, ATF7IP, ATF7IP2, ATG10, ATG16L2, ATG5, ATG7, ATL2, ATM, ATP10D, ATP11A, ATP13A3, ATP2A3, ATP2C1, ATP6V0E1, ATP6V1A, ATP6V1B2, ATP6V1C1, ATP8B1, ATP8B4, ATR, ATRN, ATXN7L1, AVEN, AVL9, AXL, B2M, B3GNT5, B4GALT1, B4GALT4, BABAM2, BACH1, BAIAP2L1, BANP, BASP1, BATF, BATF3, BAX, BAZ1A, BAZ2B, BCAR3, BCAS2, BCAT1, BCL2, BCL2A1, BCL2L11, BHLHE41, BICD2, BID, BIN2, BIRC6, BLNK, BLTP3A, BLTP3B, BMAL1, BMF, BMP2K, BNC2, BRCA2, BRD4, BRI3, BRWD1, BST2, BTAF1, BTBD1, BTBD19, BTBD7, BTG1, BTG2, BTN2A1, BTN2A2, BTN3A2, C11orf21, C12orf42, C12orf75, C16orf54, C17orf67, C1QA, C1QB, C1QC, C1RL, C1orf162, C1orf54, C1orf56, C3, C3AR1, C3orf38, C5AR1, C5AR2, C6orf62, C9orf72, CAB39, CABP4, CACNA1A, CACNA1D, CACNA2D4, CALHM2, CALHM6, CAMK1D, CAP1, CAPG, CAPZA1, CAPZA2, CAPZB, CARD11, CARD16, CARD6, CARD8, CARD9, CARMIL1, CASP1, CASP10, CASP4, CASP5, CASP8, CASS4, CAST, CBL, CC2D2B, CCDC18, CCDC50, CCDC69, CCDC88B, CCL20, CCM2, CCND1, CCND2, CCND3, CCNG2, CCNL1, CCR1, CCR5, CCRL2, CD14, CD163, CD163L1, CD180, CD1D, CD226, CD244, CD276, CD2AP, CD300A, CD300C, CD300LF, CD302, CD33, CD37, CD4, CD40, CD48, CD53, CD58, CD68, CD69, CD7, CD74, CD81, CD83, CD84, CD86, CD93, CDC14A, CDC42EP3, CDC42SE1, CDC42SE2, CDCP1, CDK6, CDKAL1, CDKN1A, CDKN2A, CDKN2B, CDV3, CDYL, CEACAM1, CEACAM21, CEACAM4, CEBPA, CEBPB, CEBPD, CEBPG, CELF1, CELF2, CELSR1, CENPF, CEP170, CEP350, CEPT1, CERK, CERS6, CERT1, CFD, CFLAR, CGAS, CHCHD3, CHCHD7, CHD1, CHD7, CHD9, CHEK2, CHI3L1, CHIC2, CHPT1, CHRFAM7A, CHST11, CHST15, CHSY1, CHSY3, CIDEB, CIITA, CISH, CLDN7, CLEC17A, CLEC19A, CLEC1A, CLEC2B, CLEC2D, CLEC5A, CLEC7A, CLEC9A, CLIC1, CLINT1, CLN3, CLPB, CLTC, CLYBL, CMIP, CMKLR1, CMTM3, CMTM6, CMTM7, CNDP2, CNOT4, CNPY3, CNTLN, CNTRL, COG5, COL8A2, COLGALT1, COMMD10, COP1, COQ2, CORO1A, CORO1C, COTL1, CPA6, CPEB3, CPED1, CPM, CPVL, CRACDL, CRACR2A, CREB1, CREB3L2, CREBBP, CREBL2, CREG1, CRLF3, CSF1R, CSF2RB, CSF3R, CSGALNACT1, CSK, CST3, CSTA, CTBP2, CTNNB1, CTNND1, CTSB, CTSC, CTSH, CTSS, CTSZ, CTTNBP2, CTTNBP2NL, CUL1, CUL3, CUX1, CX3CR1, CXCL12, CXCL16, CXCR4, CYBA, CYBC1, CYP19A1, CYP26A1, CYP26C1, CYP2S1, CYRIA, CYRIB, CYTH1, CYTH3, CYTH4, CYTIP, CYTL1, DAB2, DAGLB, DAP, DAPP1, DARS1, DCAF6, DCK, DCLRE1C, DCP1B, DCP2, DCSTAMP, DDB2, DDIT4, DDX10, DDX21, DDX5, DDX60, DDX60L, DEF6, DEK, DELE1, DENND1A, DENND1C, DENND2D, DENND3, DENND4A, DENND4C, DENND5A, DERA, DGKA, DHRS3, DHRS9, DIP2A, DISC1, DISP1, DLEU7, DMXL2, DNAJB6, DNAJC13, DNAJC15, DNAJC16, DNAJC3, DNAJC5, DNASE2, DNM2, DOC2A, DOCK2, DOCK4, DOCK8, DOK1, DOK3, DOP1B, DPEP2, DPYD, DR1, DRAM1, DRAM2, DSC2, DTNBP1, DTX2, DTX3L, DUSP1, DUSP10, DUSP22, DYM, DYRK1A, DYRK4, DZIP1L, E2F3, EAF2, EBI3, ECHDC3, EDEM1, EDEM3, EEF1A1, EEF1B2, EEFSEC, EEIG2, EFCAB13, EFHD2, EGLN1, EHBP1L1, EHD4, EHMT1, EIF3A, EIF3H, EIF4EBP1, EIF4G3, ELF1, ELK3, ELK4, ELL, ELL2, ELMO1, EMB, EML4, EMP3, ENG, ENGASE, ENPP1, ENTPD1, EP300, EPB41, EPB41L2, EPB41L3, EPS8, EPSTI1, ERAP1, ERAP2, ERCC6, ERGIC1, ERICH1, ERMAP, ERN1, ERP27, ERP44, ESR1, ESRRB, ETNK1, ETS2, ETV5, ETV6, EVI2B, EVI5, EVL, EXOC4, EZH2, F11R, F13A1, FAH, FAM110A, FAM110B, FAM111A, FAM111B, FAM114A1, FAM120A, FAM135A, FAM13A, FAM149A, FAM168A, FAM174A, FAM177B, FAM20A, FAM3B, FAM78A, FAR2, FARP1, FARS2, FBP1, FBXL3, FBXO11, FBXO34, FBXW11, FBXW7, FCAR, FCER1G, FCGR1A, FCGR2A, FCGR2B, FCGR3A, FCGRT, FCHO2, FCHSD2, FCRL6, FER, FERMT3, FES, FEZ2, FFAR4, FGD2, FGD3, FGD4, FGF20, FGL1, FGL2, FGR, FHL3, FHOD1, FILIP1L, FKBP15, FKBP5, FLI1, FLOT1, FLOT2, FLVCR2, FMN1, FMNL1, FMNL3, FNBP1L, FNDC3A, FNDC3B, FNIP2, FOLR2, FOS, FOXN3, FOXO3, FOXP1, FOXP2, FPR1, FPR2, FPR3, FRA10AC1, FRMD4A, FRRS1, FTL, FUOM, FXYD5, FYB1, FZD2, GAA, GAB2, GAK, GAL3ST4, GALM, GALNT1, GALNT10, GALNT2, GAPT, GAS2L3, GAS6, GASK1B, GATAD2A, GBE1, GBP2, GBP3, GBP5, GCA, GCNT2, GDAP2, GDI2, GGA2, GGA3, GHRL, GIMAP2, GIMAP4, GIMAP8, GIT2, GK3, GLB1, GLDN, GLIPR1, GLRX, GLS, GLT1D1, GM2A, GMDS, GMFG, GMIP, GNA13, GNA15, GNAI2, GNAI3, GNAQ, GNAS, GNB1, GNB4, GNG2, GNGT2, GNLY, GNPTAB, GNS, GOLGA4, GOLPH3, GPATCH2L, GPBP1L1, GPCPD1, GPD2, GPNMB, GPR132, GPR155, GPR160, GPR183, GPR65, GPR84, GPRIN3, GPSM3, GRAMD1A, GRAMD1B, GRAMD4, GRAPL, GRB2, GRK2, GRK3, GRK5, GRN, GSAP, GSDMD, GSDME, GSE1, GSK3B, GUCY1A1, GYPC, H1-3, H2AC6, H2BC18, H3-3A, HAAO, HACD4, HAMP, HAVCR1, HAVCR2, HCK, HCLS1, HCST, HDAC4, HDAC9, HEATR3, HEATR5B, HECA, HECTD1, HECTD2, HELB, HELZ, HERC1, HERC4, HERPUD1, HEXB, HGF, HHEX, HIBADH, HIF1A, HIPK3, HIVEP3, HK1, HK2, HLA-A, HLA-B, HLA-C, HLA-DMB, HLA-DOA, HLA-DPA1, HLA-DPB1, HLA-DQA1, HLA-DQB1, HLA-DRA, HLA-DRB1, HLA-DRB5, HLA-E, HLA-F, HLX, HM13, HMOX1, HNMT, HNRNPA2B1, HNRNPA3, HNRNPC, HNRNPD, HNRNPH1, HNRNPM, HORMAD1, HOXC4, HPGDS, HPS1, HPS3, HPSE, HRH2, HS3ST4, HSD17B11, HSP90AA1, HSPA1A, HSPA1B, HSPA6, HSPBAP1, HSPH1, HTRA4, IARS1, ICAM1, ID2, IER3, IER5, IER5L, IFI16, IFI44, IFI44L, IFNAR1, IFNGR1, IFNGR2, IFNLR1, IGF1, IGF2R, IGFLR1, IGSF21, IGSF6, IKBIP, IKBKB, IKZF1, IL10, IL10RA, IL12RB1, IL15, IL15RA, IL16, IL17RA, IL18, IL1A, IL1B, IL1R2, IL1RAP, IL21R, IL27, IL27RA, IL4I1, IL4R, IL6R, IL6ST, IMMP2L, IMPA2, INAFM2, INKA1, INKA2, INPP4A, INPP5D, INSIG2, INTS6, IPCEF1, IPMK, IQGAP2, IRAG2, IRAK3, IRAK4, IRF1, IRF3, IRF5, IRF7, IRF8, IRS2, ITGA5, ITGA9, ITGAL, ITGAM, ITGAV, ITGAX, ITGB2, ITGB3, ITM2B, ITPR1, ITPR2, ITPRIP, ITSN2, JAK1, JAK2, JAK3, JAML, JAZF1, JDP2, JMJD1C, JUNB, KANSL1, KAT6A, KBTBD12, KCMF1, KCNC3, KCNE1, KCNE3, KCNG1, KCNIP1, KCNJ5, KCNK13, KCNK6, KCNMA1, KCNMB1, KCNN4, KCNQ1, KCNQ3, KCTD12, KDM2A, KDM3A, KDM4B, KDM4C, KDM7A, KHDRBS3, KIAA0040, KIF16B, KIF26B, KLF6, KLHL18, KLHL5, KLHL6, KLHL8, KMO, KMT2C, KYNU, L3MBTL4, LACTB, LAIR1, LAIR2, LAP3, LAPTM4A, LAPTM5, LARP4B, LASP1, LAT2, LCORL, LCP1, LCP2, LDAF1, LDHA, LDLRAD4, LGALS8, LGALS9, LHFPL2, LILRA1, LILRA2, LILRA4, LILRA6, LILRB1, LILRB2, LILRB3, LILRB4, LIMD1, LIMK1, LIMK2, LIMS1, LIPC, LIPG, LITAF, LMNB1, LMO2, LOXL3, LPAR2, LPAR5, LPAR6, LPCAT2, LPIN2, LPP, LPXN, LRCH1, LRIG2, LRMDA, LRP1, LRRC25, LRRC69, LRRC74A, LRRFIP1, LRRK1, LRRK2, LSP1, LST1, LTA4H, LTB4R, LTBP2, LTBR, LTC4S, LUZP1, LY86, LY96, LYL1, LYN, LYPLA1, LYST, LYZ, M6PR, MACROH2A1, MAD1L1, MAF, MAFB, MALT1, MAML2, MAML3, MAN1A1, MAN2B1, MANBA, MAP1S, MAP2K1, MAP3K1, MAP3K14, MAP3K2, MAP3K20, MAP3K3, MAP3K5, MAP3K8, MAP4K1, MAPK14, MAPKAP1, MAPKAPK3, MAX, MBD2, MBD4, MBNL1, MCF2L, MCL1, MCM3AP, MCM5, MCM9, MCOLN2, MCUB, ME2, MED13L, MEF2A, MEF2C, MEFV, MEP1A, MERTK, METAP2, METRNL, METTL14, METTL21A, METTL9, MFNG, MFSD1, MGAM, MGAT1, MGAT4A, MGAT5, MGST2, MIA2, MICA, MICAL1, MICB, MILR1, MIOS, MIS18BP1, MITF, MKI67, MKNK1, MLKL, MLLT10, MLXIP, MLXIPL, MMD, MMP14, MMP2, MMP24OS, MMRN1, MNDA, MOB1A, MOB1B, MOB3A, MOCOS, MORC1, MORC3, MPEG1, MPZL1, MR1, MRC2, MRTFA, MS4A14, MS4A4A, MS4A4E, MS4A6A, MS4A6E, MSLN, MSR1, MTDH, MTHFD1L, MTHFD2, MTHFR, MTMR14, MTMR3, MTPN, MX2, MYBPH, MYC, MYCBP2, MYD88, MYH9, MYO1F, MYO1G, MYO7A, MYO9B, MYOF, NABP1, NACA, NAGA, NAGK, NAIP, NAMPT, NANS, NAV3, NCF1, NCF2, NCF4, NCK1, NCK2, NCKAP1L, NCMAP, NCOA2, NCOA3, NCOR2, NDRG3, NDUFAF7, NEB, NECTIN2, NEDD4L, NEDD9, NEK10, NEK6, NEK7, NF1, NFAM1, NFATC1, NFATC2, NFATC3, NFIC, NFIL3, NFKBID, NFKBIE, NHSL1, NIBAN1, NINJ1, NIPA2, NIPBL, NKG7, NLRC4, NLRC5, NLRP1, NLRP3, NLRP4, NMI, NOAZFP, NOD1, NOD2, NOL4L, NOTCH1, NOTCH2, NPC2, NPL, NPY1R, NRIP1, NRP1, NRP2, NSF, NSMAF, NSMCE2, NUAK1, NUAK2, NUDT16, NUFIP2, NUMB, NUP210, NUP98, OAS1, OAS2, OGFOD1, OGFRL1, OLFML2B, OLFML3, OLR1, OOEP, OR52K1, OR52K2, ORAI3, OS9, OSBPL11, OSBPL3, OSBPL8, OSCAR, OSM, OSTF1, OTULIN, OTULINL, OXNAD1, OXR1, P2RX1, P2RX4, P2RY12, P2RY13, P2RY6, P4HA1, PABPC1, PABPC4, PACS1, PACSIN2, PADI2, PAG1, PAK1, PALD1, PAN3, PANK2, PANX1, PAPOLG, PAQR5, PARP10, PARP12, PARP14, PARP15, PARP4, PARP8, PARP9, PARVB, PARVG, PATL1, PATL2, PAX8, PBRM1, PCED1B, PCF11, PCK2, PCM1, PCNX2, PDCD1LG2, PDE1B, PDE3B, PDE4A, PDGFB, PDGFC, PDK1, PDPN, PDS5A, PDSS2, PDXK, PEAK3, PELI1, PELI2, PFKFB3, PGGHG, PGGT1B, PGM2, PGM5, PGPEP1, PGS1, PHACTR2, PHC2, PHF20, PHF21A, PHYKPL, PIAS1, PICALM, PIEZO1, PIK3AP1, PIK3CD, PIK3CG, PIK3IP1, PIK3R1, PIK3R5, PILRA, PIM1, PIP5K1A, PIP5K1B, PITPNA, PKD2, PKD2L1, PKM, PKN2, PLA2G15, PLA2G2C, PLA2G4A, PLA2G7, PLAC8, PLAG1, PLAGL1, PLAU, PLAUR, PLB1, PLBD1, PLCB2, PLCG2, PLCL2, PLD4, PLEK, PLEKHA2, PLEKHF2, PLEKHM2, PLEKHO1, PLIN2, PLK3, PLS1, PLSCR1, PLVAP, PLXDC2, PLXNA1, PLXNB2, PLXNC1, PMFBP1, PMS1, POLB, POU2F2, POU5F1, PPARD, PPARG, PPARGC1B, PPM1M, PPM1N, PPP1CB, PPP1R12A, PPP1R15A, PPP1R18, PPP1R3B, PPP2R5C, PPP3CA, PPP4R1, PPP4R3A, PPP6R3, PPT1, PRAM1, PRDM1, PREP, PREX1, PRIM2, PRKAG2, PRKCB, PRKCD, PRKCE, PRKCH, PRKD3, PRKRA, PRMT2, PROCA1, PROCR, PROS1, PRP4K, PRPF38B, PRR5, PRRC2B, PRRC2C, PRRG4, PSAP, PSD4, PSMA1, PSMB9, PSTPIP1, PSTPIP2, PTAFR, PTBP3, PTEN, PTER, PTGER4, PTGIR, PTGS1, PTK2B, PTPN1, PTPN12, PTPN18, PTPN2, PTPN22, PTPN6, PTPN7, PTPN9, PTPRC, PTPRE, PTPRJ, PTPRO, PUM1, PUM2, PXDC1, PXN, PYCARD, PYGL, QSER1, QTGAL, QTMAN, QTRT2, R3HCC1L, RAB10, RAB11FIP1, RAB12, RAB1A, RAB20, RAB27A, RAB29, RAB2A, RAB31, RAB32, RAB38, RAB39A, RAB3GAP1, RAB3IL1, RAB42, RAB7A, RAB8B, RABGAP1L, RAC1, RAC2, RACK1, RAD51B, RAF1, RALGAPA2, RALGPS2, RANBP2, RANBP9, RAP1A, RAP1B, RAP1GAP2, RAP2B, RAPGEF1, RAPH1, RASA1, RASA2, RASA3, RASAL2, RASAL3, RASGEF1C, RASGRP4, RASSF1, RASSF3, RASSF4, RASSF8, RB1, RBBP4, RBL1, RBM39, RBM44, RBM47, RBM6, RBMS1, RC3H1, RCBTB2, RCC2, RCN3, RCOR1, RCSD1, REEP4, REL, RELB, RELT, RESF1, RFC2, RFWD3, RGL3, RGS1, RGS10, RGS12, RGS14, RGS16, RGS18, RGS19, RHBDF2, RHOA, RHOH, RHOQ, RHOT1, RIC1, RILPL2, RIN2, RIN3, RLF, RNASE2, RNASE6, RNASEH2B, RNASET2, RNF111, RNF125, RNF13, RNF130, RNF135, RNF144B, RNF145, RNF146, RNF149, RNF166, RNF2, RNF213, RNF216, RNPEP, ROCK1, ROR2, RREB1, RRM2B, RSRC1, RTF2, RTTN, RUBCNL, RUMY1, RUMY2, RUNX1, RUNX2, RUNX3, RYR1, S100A11, S100A4, S100A8, S100A9, S100Z, SACM1L, SAMD9, SAMD9L, SAMHD1, SAMSN1, SAMTOR, SAP25, SAP30, SBF2, SBNO2, SCAF11, SCAF8, SCAMP2, SCARB1, SCARF1, SCFD2, SCIMP, SCIN, SCNM1, SCPEP1, SDCBP, SDCCAG8, SDK1, SEC11A, SEC14L1, SEC24D, SEC31A, SECTM1, SEL1L, SELENOI, SELL, SELPLG, SENP6, SERPINA1, SERPINB1, SERPINB6, SERPINB9, SERPINE1, SERPINF1, SERPINF2, SERTAD2, SETD2, SETD3, SETX, SFMBT2, SFT2D2, SGPP1, SH2B2, SH2B3, SH2D3C, SH2D4A, SH3BP1, SH3BP2, SH3RF3, SH3TC1, SHCBP1, SHISAL2A, SHLD1, SHMT1, SHOC1, SHOC2, SIGLEC1, SIGLEC10, SIGLEC7, SIGLEC8, SIGLEC9, SINHCAF, SIPA1, SIPA1L1, SIPA1L2, SIRPA, SIRPB2, SIRPD, SKAP2, SKI, SKIL, SLA, SLAMF8, SLC11A1, SLC11A2, SLC12A6, SLC12A7, SLC15A2, SLC15A3, SLC16A3, SLC16A5, SLC17A9, SLC18A1, SLC18B1, SLC19A1, SLC1A3, SLC1A5, SLC20A1, SLC25A19, SLC25A30, SLC25A37, SLC25A45, SLC29A1, SLC29A3, SLC2A13, SLC2A3, SLC2A5, SLC2A9, SLC31A1, SLC35F2, SLC37A1, SLC37A2, SLC38A10, SLC39A10, SLC40A1, SLC43A2, SLC45A4, SLC47A1, SLC49A4, SLC4A7, SLC67A1, SLC6A6, SLC7A5, SLC7A6, SLC7A7, SLC8A1, SLC8B1, SLC9A9, SLCO2B1, SLFN11, SLFN12, SMAD2, SMAD3, SMAD6, SMAD7, SMAP2, SMARCA2, SMCO4, SMG1, SMIM24, SMIM35, SMURF2, SMYD4, SNAI3, SNAP23, SNCA, SND1, SNX10, SNX13, SNX18, SNX2, SNX20, SNX27, SNX29, SNX5, SOAT1, SOCS6, SON, SORL1, SP100, SP110, SP140, SP140L, SP3, SPECC1, SPI1, SPIDR, SPINT1, SPNS2, SPNS3, SPOPL, SPP1, SPRED1, SPRED2, SPRY1, SPTLC2, SPTLC3, SQOR, SRBD1, SRGAP1, SRGAP2B, SRGAP2C, SRGN, SSH1, SSH2, ST14, ST3GAL1, ST3GAL6, ST6GAL1, ST6GALNAC3, ST8SIA4, STAB1, STAC3, STAG1, STAMBPL1, STARD13, STAT3, STAT5A, STAT6, STEAP3, STIM1, STING1, STK10, STK17A, STK17B, STK24, STK3, STK32B, STK38L, STK4, STOM, STRAP, STRBP, STT3B, STX11, STX6, STX7, STXBP2, SUB1, SUCLG2, SUCNR1, SUFU, SULT1C2, SUMF1, SUSD1, SUSD3, SUSD6, SWAP70, SYK, SYNDIG1, SYT17, SYT6, SYTL3, TAB2, TAGAP, TAL1, TANC2, TANK, TAOK3, TAPBP, TBC1D1, TBC1D10C, TBC1D14, TBC1D16, TBC1D22A, TBC1D2B, TBC1D30, TBC1D4, TBC1D5, TBC1D8, TBC1D9, TBL1XR1, TBX19, TBXAS1, TCF12, TCIRG1, TDRD15, TDRD7, TEC, TENM4, TENT2, TEP1, TES, TET2, TET3, TFCP2L1, TFEC, TG, TGFB1, TGFBI, TGFBR1, TGFBR2, TGIF1, THADA, THBD, THEMIS2, THRAP3, TIAM1, TICAM1, TIFA, TIGAR, TIMD4, TIMP2, TIPE3, TLE3, TLN1, TLN2, TLR1, TLR10, TLR2, TLR3, TLR5, TM6SF1, TM7SF3, TM9SF2, TMC8, TMCC3, TMCO4, TMCO6, TMED8, TMEM106A, TMEM117, TMEM119, TMEM121B, TMEM131, TMEM131L, TMEM150B, TMEM154, TMEM156, TMEM163, TMEM176A, TMEM176B, TMEM243, TMEM255B, TMEM268, TMEM273, TMEM39A, TMEM51, TMEM52B, TMEM62, TMEM65, TMEM71, TMEM86A, TMIGD2, TMOD1, TMOD3, TMPO, TMSB10, TNFAIP2, TNFAIP3, TNFAIP8, TNFRSF10A, TNFRSF10B, TNFRSF10D, TNFRSF11A, TNFRSF11B, TNFRSF12A, TNFRSF13C, TNFRSF14, TNFRSF1A, TNFRSF1B, TNFSF10, TNFSF13B, TNFSF14, TNFSF8, TNNI2, TNPO1, TNRC18, TNS3, TOP1, TOR4A, TP53I11, TPK1, TPM3, TPP2, TPRG1, TPST2, TPT1, TRA2B, TRABD, TRAF3IP3, TRAK1, TRANK1, TRAPPC8, TRAPPC9, TREM1, TREM2, TREML1, TRERF1, TRIB1, TRIM14, TRIM21, TRIM22, TRIM25, TRIM27, TRIM36, TRIM38, TRIM44, TRIM5, TRIM56, TRIO, TRMT1, TRPM2, TRPM7, TRPV2, TSPAN14, TSPAN32, TSPAN33, TSPO, TTC17, TTC7A, TTLL4, TTYH3, TUT4, TUT7, TWIST2, TXNDC11, TXNRD1, TYMP, TYROBP, UBA7, UBAC2, UBASH3B, UBE2D2, UBE2E1, UBE2E2, UBE2K, UBE2L3, UBXN2B, UCP2, UGCG, UGT2B17, ULK3, UNC13D, UNC93B1, URGCP, USF3, USP10, USP15, USP24, USP25, USP3, USP4, USP53, USP6NL, USPL1, UST, UTRN, UVRAG, VAMP8, VASH1, VASP, VAV1, VDR, VENTX, VIM, VMP1, VNN1, VNN2, VOPP1, VPS13B, VPS13C, VPS13D, VPS8, VSIR, VTI1A, WAC, WAPL, WARS1, WASF2, WASHC4, WBP1L, WDFY3, WDFY4, WDR26, WDR37, WDR43, WDR48, WDR70, WDR81, WDR91, WIPF1, WIPF3, WIPI1, WNT2B, WNT5A, WWC2, XAF1, XBP1, XKR6, XPR1, XRCC5, XRN2, YBX3, YWHAH, ZBTB46, ZC3H12D, ZC3H7A, ZC3HAV1, ZDHHC3, ZDHHC7, ZEB2, ZFAND3, ZFAND6, ZFC3H1, ZFHX3, ZFP36, ZFP36L1, ZFP36L2, ZMAT3, ZMYM4, ZMYND15, ZNF100, ZNF106, ZNF117, ZNF124, ZNF148, ZNF217, ZNF267, ZNF292, ZNF362, ZNF407, ZNF44, ZNF467, ZNF490, ZNF516, ZNF562, ZNF609, ZNF618, ZNF641, ZNF703, ZNF710, ZNF804A, ZNF846, ZNG1A, ZNG1B, ZNG1E, ZNRF2, ZYX
